Paper: PMC9547224
Gene lists read by software from the paper's tables and supplementary files (Rummagene). Names were converted to human gene symbols, whatever the organism studied; row order is not kept.

Column: mmc1.doc-0-Table_S1_Differentially_expressed_proteins_identified_in_mild_ADV_CAP_by_mass_spectrometry_analysis_3
Caption: Supplementary Table 1
Genes (102): A1BG AFM AGT ALDOB AMBP APCS APOA4 APOC1 APOH APOM C1S C2 C4A C4B C7 C9 CD5L CFB CFHR3 CFL1 CLU CNDP1 CNNM2 COL6A3 CP CPN1 CPN2 CRP CRTAC1 CTSD DPP4 ENO1 F5 FCGBP FCGR3A FCN3 FGA FGB FGG FGL1 FN1 GAPDH GC GPI GPLD1 GPX3 H4C1 HBB HLA-A HPX HRG HSP90AA1 HSP90AB1 HSP90B1 IGFALS IKBKG ITIH2 ITIH3 ITIH4 KNG1 KRT1 KRT10 KRT2 LAP3 LBP LCP1 LDHB LGALS3BP LPA LRG1 LUM LYVE1 MAN1A1 MSN MST1 NUCB1 ORM2 PCSK9 PGLYRP2 PLTP POSTN PSMA3 PSME1 S100A8 S100A9 SAA1 SAA2 SERPINA10 SERPINA7 SERPING1 SOD2 SPTA1 TGFBI THBS1 TLN1 TNC TNXB TPM4 UBC UGP2 VCL VWF

Column: mmc2.doc-0-Table_S2_Differentially_expressed_proteins_identified_in_severe_ADV_CAP_by_mass_spectrometry_analysis_3
Caption: Supplementary Table 2
Genes (121): ACTN4 AFM AGT AHSG APCS APOA2 APOA4 APOC1 APOC2 APOE APOH APOL1 APOM ATRN BCHE C2 C4BPB C5 C8A C8B C8G C9 CD14 CD5L CDH5 CFH CFHR1 CFHR3 CFL1 CFP CHL1 CLEC3B CNDP1 COL6A3 COMP CPB2 CPN2 CRISP3 CRP CRTAC1 CTSD DPP4 ECM1 ENO1 F12 F13B F2 F5 FCGBP FCGR3A FCN2 FETUB FGB FGG FGL1 GAPDH GPI GPLD1 GSN H4C1 HBB HEG1 HGFAC HLA-A HRG HSP90AA1 HSP90AB1 HSP90B1 IGFALS ITIH1 ITIH2 ITIH3 KLKB1 KRT1 LAP3 LBP LCAT LCP1 LDHB LGALS3BP LPA LRG1 LUM LYVE1 MSN NUCB1 ORM2 PFN1 PGLYRP2 PI16 PLG PLTP PON1 PON3 PROS1 PSMA2 PSMA3 PSMA7 PSME1 S100A8 S100A9 SAA1 SAA2 SAA4 SELENOP SERPINA4 SERPINA5 SERPINF1 SERPING1 SHBG SOD2 THBS1 TLN1 TNXB TPM4 UBC UGP2 VASN VCL VWF WARS1
